Source: Rummagene, which extracts columns of genes from supplementary tables. Genes are given as human symbols even where the study used another organism, and not in the table's order.

Genes (38): AIM2, BANP, BCL3, BEND7, CALHM1, CDC42BPB, CDHR2, CHD2, CHST11, CLU, FRMD4A, GPRIN3, GSDMC, MIDEAS, MYO1E, NACC2, NFE2L2, NPDC1, NPFFR1, OSM, PALM, PHOSPHO1, RAB20, RARA, RPS6KA2, SBNO2, SELPLG, SLC10A6, SOCS3, SSH1, SYNJ2, SYNPO, TTC39A, VGLL4, VMP1, WRAP73, ZEB2, ZNRF1
Column: ijms-27-01611.nxml-Table_1-Gene

Genes (6): ACE, CD14, EDN1, NOS3, NR3C1, TLR4
Column: ijms-27-01611.nxml-Table_2-Gene_Pathway

Paper: PMC12897665
